Source: Rummagene, which extracts columns of genes from supplementary tables. Genes are given as human symbols even where the study used another organism, and not in the table's order.

Genes (25): RGPD5, CDH23, ASCC1, DDIT4, DNAJB12, MICU1, CHST3, SERINC1, P4HA1, SMPDL3A, LIMS3, PSAP, PKIB, LIMS1, SH3RF3, SPOCK2, PLA2G12B, EDAR, GCC2, OIT3, RANBP2, TIMM23, SEPTIN10, FABP7, HSF2
Column: pbio.0050297.st005.xls-Chr10-Unnamed_6
Caption: June 2007, http://www.ensembl.org/Mus_musculus/index.html in male data. In our literature survey, none of those genes (**Table S5**)  Genes Located within 1-lod Confidence Interval of the Chromosome 10-QTL (Male)(98 KB XLS)  Click here for additional data file

Paper: PMC2071943
